Paper: PMC3827469
Gene lists read by software from the paper's tables and supplementary files (Rummagene). Names were converted to human gene symbols, whatever the organism studied; row order is not kept.

Column: pone.0081049.s015.xls-HOC0_HOC1_2_Sig-Positive_Scores
Caption: 1+2 groups, we found 257 significant differences (including 121 over-expressed, and 136 under-expressed genes) (**Table S10**)  Full list of genes presenting 1) significance in pairwise SAM tests with Human-annotated (HOC) and Machine-derived Oligodendroglioma Component (MOC) groups; and 2) associations with Oligodendroglioma Component Percentages (OC%s) using SAM quantitative response regression. (XLS)  Click here for additional data file
Genes (225): ACOX2, ADGRB3, ADGRL3, AHNAK, ALDH5A1, ANXA1, ANXA2, ANXA4, APBA2, APBB2, ASCL1, ASIC4, ATAT1, BCL3, BCL7A, BIRC5, BLM, BRINP3, C1R, C1RL, C1S, CA10, CACNG4, CALD1, CALU, CAMSAP2, CAST, CAV1, CBR4, CD164, CD2AP, CD44, CD99, CDH10, CEBPB, CERS2, CFAP20, CFI, CHIC2, CHSY1, CLASP2, CNPY2, COCH, COPZ2, CROT, CSPG4, CSPG5, CTBS, CTCF, CYP27A1, DBI, DCAF7, DCHS1, DEPP1, DHFR, DHX15, DNAJB1, DNASE1L1, DPYD, DSE, DYNLT3, EEF1A2, EFEMP1, EMP3, ERAP1, ESYT1, ETV5, EXOG, FDFT1, FLII, FSTL1, FXYD6, FYCO1, FZD1, GINS2, GLI3, GNG4, GPM6A, GRIA2, GRIA3, H1-10, HEBP1, HIVEP2, HMGCR, HOMER3, HSPB1, IFITM2, IFT57, IGF2R, IQGAP1, ITGA5, KANK1, KAT7, KCND3, KCNQ2, KCTD9, KIF15, LAMP1, LAMP2, LANCL1, LEPROTL1, LHX2, LOX, LRRTM2, LRRTM4, LTBP2, LTBP3, LUZP2, MALT1, MAP2, MARCKSL1, MCF2L, MDFIC, METRN, MLH1, MOB1A, MPHOSPH9, MSN, MT1G, MT1X, MTCL2, MTSS1, MVP, MXRA8, MYBL1, MYO10, MYO1C, MYOF, MYT1, NCAM2, NKX2-2, NLGN4Y, NME1, NMRK1, NOD1, NTAN1, NUSAP1, OIP5, OLIG2, OMG, P4HA2, PAFAH1B3, PAMR1, PAPSS1, PCDH7, PCMTD2, PDE4B, PDE6D, PDGFRA, PDIA5, PDLIM5, PFKL, PIMREG, PKMYT1, PKP4, PLEKHF1, PLLP, PLS3, PNMA8A, POLE2, POLR2F, PRDX6, PRIM1, RAB11FIP5, RAB33A, RAD51C, RAF1, RAP1GAP, RBM4B, RBM8A, RBMS1, REXO2, RND3, RNFT2, RRAS, RUFY3, S100A4, SATB1, SCG3, SCHIP1, SDC2, SDC4, SERPING1, SH3BP5, SHC3, SIL1, SLC10A3, SLC7A1, SNAP91, SNRK, SORCS3, SREBF1, SRPX2, STEAP3, STOM, STX3, SYNPO, SYPL1, SYT17, TAGLN2, TANC2, TAX1BP3, TFE3, TMBIM1, TMEM109, TMEM248, TMEM97, TPD52L2, TRA2B, TRADD, TRAF4, TRAK1, TRIP6, TSPAN4, TXNDC5, UBE2Z, UPP1, VCL, VEZF1, VPS37B, VPS45, XYLT1, ZEB1, ZNF143, ZNF821

Column: pone.0081049.s015.xls-MOC0_MOC1_2_Sig-Positive_Scores
Genes (252): AAK1, AATF, ABCF2, ACAP2, ACSM5, ADAM17, ADAM22, ADD1, ADD3, AGA, AHCYL1, ALMS1, ANAPC2, ANGEL1, AP1S1, AQR, ARAP1, ARF1, ARHGAP32, ARHGEF11, ARID1A, ASXL2, ATP1A2, ATP8B1, ATXN7, BAZ2A, BLTP1, BLTP2, BPTF, BRD2, BSDC1, C6orf120, C6orf62, CABIN1, CALCRL, CAMSAP2, CBX5, CCDC93, CENPT, CHD8, CHD9, CHMP7, CIAO1, CLCN3, CLCN7, CLN8, CNOT1, CPSF7, CSDE1, CTDNEP1, CYLD, CYTH1, DBT, DCLRE1C, DCTN1, DDB1, DENND5A, DGCR8, DIP2A, DNAJB12, DOP1B, DYNLRB1, E2F1, EIF2B2, EIF4ENIF1, EP400, EPB41L1, EPHB2, EPM2AIP1, EVL, EXOG, FBXO11, FBXW12, FGF2, FGFR1, FXR2, GAK, GNL3L, GOLGA1, GORASP1, GPATCH8, GTF2H3, GTPBP1, GTSE1, HAUS2, HDAC4, HELZ, HERC1, HEXA, HSD17B4, IPO13, ITGAX, KCNJ8, KIF3B, KLHL24, KPNB1, KXD1, LARP1, LMNB2, LONP2, LRRC40, LRRFIP1, LUC7L3, MAST2, MAT2A, MBNL1, MED13, MED24, MFSD11, MICAL1, MRFAP1L1, MTMR3, MXD4, MYO1C, MZT2B, N4BP2L2, NAB1, NCOA3, NCOR2, NEK1, NFIL3, NIPBL, NKTR, NME7, NUCKS1, OGDH, OPA1, PACS2, PAK2, PCDHGA8, PCF11, PDE4C, PDIA6, PEBP1, PELP1, PGF, PHF20, PIKFYVE, PKN2, PLA2G6, PLXNB3, PNPLA6, POLDIP2, POU2F1, PPAT, PPP2R3A, PPP6R2, PRKAB1, PRKAR2A, PRKCA, PRPF40A, PRPF6, PRPF8, PRR11, PRRC2A, PSMA1, PSMD7, PTOV1, PTPRA, PURA, PYROXD1, RAB11FIP2, RAB5B, RAB7A, RABGAP1, RBM41, RETREG2, RETREG3, RIOK3, RPAP1, RPRD2, RPS24, RSAD1, RSL1D1, RTF1, SCAMP1, SCARB2, SDC3, SDHC, SEC31B, SEC62, SECISBP2L, SETD1B, SETD4, SLC23A2, SLC35E1, SLC38A7, SMAD5, SMARCC2, SMG6, SMG7, SNX27, SPG11, SPG21, SPTAN1, SSX2IP, STX16, SUOX, SUZ12, SYPL1, TAGLN2, TAOK1, TAOK3, TBC1D10B, TBC1D12, TBC1D13, TCAF1, TCF12, TCF25, TCF7, TERF1, TFEB, THOC2, TIMM22, TLE3, TMCC1, TMED10, TMEM70, TMEM87A, TMT1A, TNPO3, TRAM1, TRIM33, TSR1, TSR3, TTBK2, UBE2O, UBE3A, UBE4B, UBR4, UBTF, UBXN7, USP34, USP47, VAC14, VAMP3, VPS33B, WAPL, WDR1, WIPF2, WNK1, XRCC2, ZC3H7B, ZGPAT, ZNF148, ZNF160, ZNF268, ZNF292, ZNF609, ZNF611, ZNF710, ZZEF1

Column: pone.0081049.s015.xls-OC_Quantitative_Response-Positive_Scores
Genes (171): ABCA2, ABHD6, ACP1, ACSM5, ALCAM, ALDH3A2, ALG9, ANAPC2, AP1S1, ARAP1, ARF1, ARPC1A, ATP6AP2, ATP8B1, BLTP1, CACNG4, CALCRL, CD99, CDK9, CGGBP1, CHD9, CHMP7, CLN8, COL9A2, COTL1, CSNK2B, CSPG5, CUTA, CYLD, CZIB, DBT, DDOST, DDT, DDX47, DENND5A, DHX9, DIP2C, DNAJB4, DRG2, DUS4L, EPHB2, EVL, EXOG, FBL, GGCT, GJB1, GLTP, GNAI2, GNAI3, GNG5, GRIA2, GRP, GTF2F2, GTF2H3, HADH, HAPLN2, HCCS, HEXA, HFE, HOXD1, HSD17B4, HSPH1, IDH2, IQSEC1, ITGAX, KCMF1, KIF13A, KLHL24, KLK6, KXD1, LAMP1, LHPP, LONP2, LRRFIP1, LRRTM4, MBD1, MBP, MED8, MICAL1, MOBP, MRFAP1L1, MRPS11, NAB1, NDEL1, NFIL3, NID1, NOL7, NPM1, NR3C1, NTRK3, PACS2, PAK2, PCDH7, PDAP1, PDE4C, PDGFRA, PDIA4, PDIA6, PGF, PIAS2, PLP1, PLSCR3, PMPCB, POLR1D, PRDX6, PRKAR2A, PRKCA, PRR11, PSMA1, PSMC2, RAB11FIP2, RAB7A, RAD50, RANBP9, RAPGEF5, RBBP4, RPL21, RPL22, RPL8, RPLP0, RPS12, RPS2, RSL1D1, RTCA, SCAMP1, SCARB2, SECISBP2L, SERTAD3, SGCE, SHTN1, SIRT3, SLC25A3, SLC25A6, SLC50A1, SNAP29, SPG21, SPTAN1, SPTLC2, SRPRA, SSX2IP, STIP1, STT3A, SYNDIG1, SYPL1, TAF9, TAGLN2, TAOK1, TAOK3, TBC1D12, TCF25, TF, TFEB, TM9SF2, TMED5, TMEM70, TNIK, TRAK1, TRIM33, TRIM66, TRRAP, TSR1, UBE2D2, USO1, USP34, USPL1, VAMP3, WARS2, XPO4, ZCCHC24, ZNF148, ZPR1

Column: pone.0081049.s012.doc-0-Unnamed_0; pone.0081049.s011.doc-0-Unnamed_0
Caption: S6 whereas only a trend was noted between PDGFRA amplification and HOC 2 group (**Table S7**)  Associations between Human-annotated Oligodendroglioma Component (HOC) groups and copy number variations. P-values for (top row) enrichment, and (bottom row) depletion analysis of (left) genetic deletion (-2=homozygous deletion; -1=hemizygous deletion), (middle) no change (0=neutral/no change) and (right) amplification (2=high level amplification) within the three HOC groups were calculated using the right and left hypergeometric tails respectively.(DOC)  Click here for additional data file
Genes (11): CDK4, CDKN2A, EGFR, EGLN2, IDH1, MDM2, NF1, NOTCH2, PDGFRA, PTEN, TP53
